Gene lists read by software from the paper's tables and supplementary files (Rummagene). Names were converted to human gene symbols, whatever the organism studied; row order is not kept.

Genes (17): SPATS2L, DNAJB1, ZNF207, MAPRE2, COXFA4, RPL37A, PEBP1, MCM5, TARDBP, RPSA, VAPA, HABP4, RBM12B, PCOLCE2, AKR1D1, SORD, TOMM20
Column: 41598_2019_Article_39575.nxml--Gene
Caption: In this work, a model miRNA, miR-**1**  List of proteins which could be eluted from miR-198 antisense conjugated beads, identified by mass spectrometryBAG2ZNF444SRRTEIF3ASPATS2LDNAJB1MCM5PCOLCE2CALREHD3MCM3NSUN5EIF4G2CKAP5TJP2HSDL2

Genes (16): BAG2, SPATS2L, EIF3A, EHD3, HSDL2, MCM5, CKAP5, SRRT, MCM3, ZNF444, DNAJB1, TJP2, PCOLCE2, EIF4G2, NSUN5, CALR
Column: 41598_2019_Article_39575.nxml--Gene_1

Paper: PMC6375918
